Paper: PMC10905391
Gene lists read by software from the paper's tables and supplementary files (Rummagene). Names were converted to human gene symbols, whatever the organism studied; row order is not kept.

Column: jcav15p1916.nxml-Table_1-Name
Genes (10): PBK, TOP2A, ZWINT, TTK, PTTG1, NDC80, AURKB, CCNB2, CDK1, CCNA2
